Paper: PMC5130236
Source: Rummagene, which extracts columns of genes from supplementary tables. Genes are given as human symbols even where the study used another organism, and not in the table's order.

Column: pone.0167285.s001.xlsx-Diff_exp_abd_fat-Unnamed_5
Caption: study. Raw Cq values, efficiencies and t-test results are shown in the supplementary file, **S1 Dataset**  Raw Cq values and t-test result from qPCR.(XLSX)  Click here for additional data file
Genes (75): LITAF RNF10 RPS29 ADIPOR1 HPRT1 CXCR4 GCLM NEGR1 ICAM1 SREBF1 LEP INSIG1 RPL4 AKT2 JAG1 PELI2 SLC2A4 NFKBIA LPIN1 FTO FABP12 BACH1 TNFAIP3 SERPINE2 ADM EBF2 CCL2 IL6R SP1 TECPR2 CXCL14 ELOVL4 ITGB1 AQP7 CD40 NFKB1 IL33 SIRT1 GRK3 TNF CRP TGFB1 ADIPOQ SMPDL3A ETS1 MOCOS SLC16A1 ABCG1 PPARA UCP3 ACACA MYC ABCA1 SNAI2 RAB27A RORA IARS1 SCD PPARG CCL5 ADAM17 ADIPOR2 TYW3 IL18 FAS TLR4 STAT6 PECR STRADA APOA1 DGAT2 SMAD6 UCP2 PNPLA3 LEPR

Column: pone.0167285.s001.xlsx-Diff_exp_muscle-Unnamed_5
Caption: study. Raw Cq values, efficiencies and t-test results are shown in the supplementary file, **S1 Dataset**  Raw Cq values and t-test result from qPCR.(XLSX)  Click here for additional data file
Genes (78): TGFB1 ICAM1 ADIPOR2 IL33 CXCR4 STRADA RPS29 RPL4 CXCL14 SERPINE2 UCP2 ADIPOQ ADM FABP4 TECPR2 PPARG LITAF SCD EBF2 TYW3 SLC16A1 MOCOS SMAD6 SREBF1 ITGB1 AKT2 RAB27A SP1 IL6 SMPDL3A APOA1 RORA JAG1 LPIN1 TNF SNAI2 PPARA IL18 CD40 UCP3 CRP BACH1 ABCA1 LEPR INSIG1 NEGR1 ADAM17 MSTN ABCG1 PECR ETS1 LEP IARS1 FAS AQP7 PNPLA3 DGAT2 MYC TLR4 GCLM GRK3 CXCL8 IL6R SIRT1 RNF10 CCL5 SLC2A4 FTO TNFAIP3 STAT6 NFKBIA HPRT1 ADIPOR1 PELI2 ELOVL4 CCL2 NFKB1 ACACA

Column: pone.0167285.s001.xlsx-Diff_exp_liver-Unnamed_5
Caption: study. Raw Cq values, efficiencies and t-test results are shown in the supplementary file, **S1 Dataset**  Raw Cq values and t-test result from qPCR.(XLSX)  Click here for additional data file
Genes (74): MOCOS FAS NFKBIA ABCA1 AKT2 IL18 IL6 BACH1 DGAT2 PELI2 RORA AQP7 JAG1 LEPR CXCL14 ICAM1 TNFAIP3 SMPDL3A LPIN1 TNF ABCG1 RPL4 SIRT1 CXCL8 CCL2 FABP4 IL6R RPS29 SCD HPRT1 ADIPOR2 GCLM PNPLA3 RAB27A ITGB1 ADIPOR1 CRP INSIG1 RNF10 SREBF1 CXCR4 ETS1 IARS1 PPARA IL33 APOA1 UCP2 ADAM17 TYW3 STRADA FTO GRK3 LITAF ELOVL4 SERPINE2 TLR4 NFKB1 MYC ACACA IL10 TECPR2 STAT6 PECR SLC16A1 SMAD6 SNAI2 CCL5 SP1 PPARG SLC2A4 CD40 TGFB1 ADM NEGR1

Column: pone.0167285.s003.xlsx-mRNA-Supplementary_File_S1_mRNA_Primers
Caption: previously been published [18]. All primers sequences can be found in the supplementary file **S1 Table**  Primer sequences for miRNAs and mRNAs.(XLSX)  Click here for additional data file
Genes (84): UCP3 NFKB1 NCOR2 LEP CEBPA CXCL14 SLC16A1 ITGB1 KLB RPL4 SMPDL3A IRS1 SP1 STRADA ELOVL6 FABP12 SNAI2 TYW3 ELOVL4 SIRT1 DGAT2 STIM1 UCP2 RORA LPIN1 PECR TNFAIP3 SREBF1 NEGR1 PELI2 NFKBIA IL6 AQP7 ADM APOA1 HPRT1 BACH1 FAS TNF ICAM1 RNF10 CCL5 IL18 GCLM TGFB1 SCD ABCG1 TECPR2 GRK3 RPS29 ETS1 LEPR CCL2 CRP ADAM17 MYC INSIG1 PPARA STAT6 ADIPOQ FTO JAG1 SLC2A4 ABCA1 PPARG IL33 SMAD6 TLR4 AKT2 IL6R SERPINE2 MSTN IL10 LITAF PNPLA3 EBF2 ADIPOR1 MOCOS FABP4 CXCL8 RAB27A CD40 CXCR4 ADIPOR2

Column: pone.0167285.s002.xlsx-gene_orthology-Unnamed_6
Caption: All interactions can be found in **S2 Dataset**  miRNA-target analysis.(XLSX)  Click here for additional data file
Genes (30): ELOVL4 LEP CCL2 FAS JAG1 AKT2 SNAI2 AQP7B LCN2 IL10 MOCOS CRP SCD AQP7 TLR4 UCP3 IL18 TNF SLC2A4 IL6 MSTN KLB MYC CXCL8 SMPDL3A ADIPOR2 CXCL14 PPARA CXCR4 CEBPA

Column: pone.0167285.s002.xlsx-gene_orthology-Unnamed_8
Caption: All interactions can be found in **S2 Dataset**  miRNA-target analysis.(XLSX)  Click here for additional data file
Genes (29): CCL2 CRP SCD TLR4 SNAI2 CXCL8 AQP7 LEP CEBPA MOCOS SMPDL3A ELOVL4 CXCR4 IL10 FAS KLB JAG1 TNF IL18 IL6 PPARA MYC CXCL14 MSTN SLC2A4 UCP3 LCN2 AKT2 ADIPOR2
